Gene lists read by software from the paper's tables and supplementary files (Rummagene). Names were converted to human gene symbols, whatever the organism studied; row order is not kept.

Genes (5): DIO1, DIO2, DIO3, SLC5A5, ST6GALNAC4
Column: IJABMR-10-43.nxml--DIOs_NIS
Caption: gastric cancer subgroup based on gender clinical stages HER2 status and treatment regime [Tables 1-**4**]  Correlation and prognostic value of deiodinase/ sodium iodide symporter expression with clinical stages of gastric cancer patientsNISIIIIIIVDIO1DIO2DIO3

Paper: PMC6967347
